Paper: PMC11130317 (part 1 of 3)
Gene lists read by software from the paper's tables and supplementary files (Rummagene). Names were converted to human gene symbols, whatever the organism studied; row order is not kept.

Column: 42003_2024_6333_MOESM3_ESM.xlsx-Supplementary_Data_5-Supplementary_Data_5_Genome-wide_significant_sentinel_genes_for_type_2_diabetes
Genes (495): NPBWR2, SIPA1, CISD2, HLA-DRB1, GNAS, BMF, CCND2, IL17REL, FAM185A, RABGAP1, BCAR1, MARCHF5, E2F3, RELN, YTHDF2, MAP3K11, DCUN1D4, STARD10, LRRC24, HMGCR, DNMT3A, RECQL4, HSD17B12, MTMR3, CDK2AP1, L3MBTL3, TLE1, BEND3, MARK3, EIF5A2, OVOL1, SENP6, MICB, SLC5A1, LPAR5, HLA-DRA, CNTD1, CTRB2, PPT2, AGPAT1, KLHL42, TLCD3B, SNRPD2, SCD5, JMY, GALNT3, RGS19, GIGYF1, RSPH6A, EHBP1L1, MYL7, ZNF280D, GATA4, ATP6V0A1, NUCB2, OASL, ARPIN-AP3S2, TCF4, FRMD8, EML2, PDE3B, EHMT2, HNF4A, MLX, PPP4C, MTMR9, RETREG3, BLK, PGM1, NFE2L1, ELP6, CALR, FBXL20, FGFBP3, TSPAN8, CCND1, GPSM3, GIN1, FARSA, GATAD2A, BCL2L11, CEP68, TCEA2, SEC16B, WBP1L, HLA-DRB5, SLC9B2, QPCTL, DNLZ, ZNF251, C6orf47, HNF1A, RFC5, FAM234A, RCCD1, HPGDS, DCUN1D5, CARD9, TM6SF2, HLA-DQA1, IGF2, YKT6, EIF2S2, PNPLA3, ENTR1, NEUROG3, TH, NOP2, STRBP, PPM1G, TRAF3, DMGDH, GCK, FBRSL1, AXIN1, CDKN2C, ZBTB6, CSNK2B, UBE3C, SAXO1, KDM2B, IFT52, INTS8, PCCB, INSR, ABCC5, TFRC, ZC3H4, ATP2A1, DDAH2, COL27A1, UBE2E2, JMJD7-PLA2G4B, KLLN, KPNA2, YPEL3, MBNL1, TRAIP, C12orf43, KIF11, TSBP1, RPL22L1, DCAF7, ALDOA, PBX4, PPP1R16A, MST1R, NOTCH4, FOXH1, PELO, CEBPB, GIP, OGFOD2, KIF9, HMGA2, RPS13, MANBA, PCNX3, P2RY1, TYRO3, CDKAL1, NOL4, UQCR10, CENPW, PDHX, AUTS2, ERI1, MRPS35, RABEP2, AGER, ARID4A, RAI1, MC4R, CENPE, MTRFR, SMCO4, NAGLU, CDC123, RNF123, HHEX, LTA, ETS1, MAP2K7, ARPIN, RAD23A, CHD4, SLC2A2, FAM167A, HSD17B1, GMEB1, PPIP5K2, IGF2BP1, SSPN, ANKDD1B, ACE, DGAT1, MSRA, RALY, UBE2D3, HORMAD2, MON1A, TSPAN3, NBEAL2, NRXN3, LTK, CRY2, RBL2, PLEKHA1, TMEM87B, FNDC4, HAUS6, CCDC12, DTNB, SEC16A, REP15, EP300, NUS1, SLC12A8, ANKRD31, HSPA1A, ATP6V1G2, L3MBTL2, ZZEF1, SLC9B1, FNBP4, FBXL22, THADA, MACF1, HMG20A, PURG, TUBG2, HEY2, ST6GAL1, ANKFY1, CRHR2, ATF6B, WFS1, SYCE2, SIN3A, FCHSD2, ZNF799, HSF1, RILPL2, TFAP2B, KCNJ11, PPP4R3A, CHMP4B, PRKRIP1, DGKB, FANCC, RPL13, ONECUT1, CHADL, SOX7, RELA, SETD2, SLC39A4, CELF1, SCAP, PTH1R, CAMKV, COMMD4, TRPS1, PLA2G4B, LRRC66, MACIR, FAF1, KCNK7, LY6G5B, NCR3, CCDC92, RAB1A, TM4SF4, APOE, ATP2A3, BTAF1, TOM1L2, NKX6-3, INS-IGF2, SLC4A1AP, PIK3C2A, JMJD7, SGCB, MTCH2, TP53INP1, POC5, EIF2B4, RPAP1, RC3H2, AP3S2, POLK, ANKRD28, CDKN2B, ADAM30, LMX1B, HLA-DQB1, MRAS, TTK, PRRT1, PTPN9, PRC1, MCCD1, DDX39B, ADAMTSL3, HERC1, APOC1, RNF5, ZNF664, KCNQ1, ZNF236, RPL8, SMARCAD1, KRTCAP3, CTRB1, ZNF512, MAFF, PTPN23, MTNR1B, PLEKHH3, EP400, EYA2, PROX1, RBM5, NOTCH2, GTF3C2, CCHCR1, COBLL1, ABCC8, SPPL3, P2RX7, GLIS3, SLC35C1, GPSM1, INO80E, SPATA31H1, CDHR4, POU5F1, PPARG, RBBP5, PITPNM2, KLHL18, TAOK2, PEAK1, BCL2, PSTPIP1, ACSL1, TIMP4, NDUFAF6, ANKH, JAZF1, ZMIZ1, GIPR, ZNRD2, C17orf58, TOMM40, INS, CTIF, TCF19, SLCO4C1, NRBF2, UBE2R2, RBMS1, RREB1, BMP8A, DEFB136, SLC38A11, MANSC4, LTBP3, EVI2A, MAU2, ATG16L2, GCDH, ASCC2, IDE, SNAPC4, CPEB3, TTLL6, WWP2, SCYL1, DOC2A, RFT1, LINGO1, ARAP1, ZBTB38, HIVEP2, SSR1, DENND1A, ITGB6, NRBP1, HMGA1, TNXB, CDKN2A, ADCY5, DLG2, SREBF1, NFKBIL1, SUGP1, IMP3, GID4, BHMT, RP1L1, MFHAS1, PRRC2A, RGS17, TCF12, ZNF513, ANK1, PCGF3, ORAI2, BPTF, JADE2, TRHR, VPS33B, RNF6, AOPEP, TCF7L2, USP3, AGBL2, PSORS1C2, GPAT4, XKR6, PINX1, KDM4B, CBX1, KIFC2, MSL2, KLHL21, SPRED2, ZNF34, PIM3, IGF2BP2, MRPS30, MPV17, BAG6, ZNF10, UBE2G1, APIP, PTPMT1, TIGAR, LST1, ARL15, NDUFS3, CAVIN1, UBE2Z, WSB2, ZFP36L2, TP53, SLC22A3, ATP5MC1, CMIP, COPZ2, CD101, RBM6, SNF8, SLC44A4, CYB5D2, SPHKAP, PABPC4, AKTIP, CYTIP, NUP160, PHF13, SNX17, SLC30A8, ARL6IP4, CYP21A2, C22orf42, PPP1R3C, SAMM50, CERT1, RPS6KA5, PSMD6, GCKR, ZBTB26, INPP5E, PSMA3, TMEM219, UBAP2, EPO, LRRC14, FBXO46, MPHOSPH9, IP6K1, PEPD, ATXN7, TRMT61A, MAPKBP1, COASY, IFT172, REEP3, SHROOM3, FTO, AOC1, NCR3LG1, PAM

Column: 42003_2024_6333_MOESM3_ESM.xlsx-Supplementary_Data_5-Unnamed_10
Genes (499): FBXL20, TBCE, SUGP1, SLCO4C1, ETS1, ZNF664, HMGCR, TAP2, SHROOM3, DDX39B, REEP3, SNAPC4, DDAH2, PPP1R3C, KPNA2, SIN3A, CTRB1, ZNF513, PCNX3, HNF4A, EIF2S2, MANSC4, DEFB136, HSD17B1, NDUFS3, PPIP5K2, LTBP3, THADA, CDKN2C, PINX1, TMEM219, PBX4, NUS1, TP53, MAFF, MAP2K7, CARD9, CYTIP, NEUROG3, ORAI2, C6orf47, PEPD, AGPAT1, RSPH6A, TFRC, SLC5A1, CYB5D2, SNRPD2, GID4, AOC1, HLA-DRA, NOTCH2, DGAT1, JMJD7-PLA2G4B, PTH1R, CHADL, MTNR1B, BMF, KDM4B, RILPL2, SEC16B, RAI1, PRRT1, NCR3, WWP2, ZNF799, DCUN1D5, BCAR1, HLA-DQB1, L3MBTL3, KIFC2, SLC4A1AP, POLK, FARSA, NBEAL2, PSORS1C2, GPSM3, RFLNA, PELO, GIGYF1, KLHL21, RPS13, DCAF7, LTA, IGF2BP1, PABPC4, SLC39A4, CYP21A2, MANBA, UBE2E2, TTLL6, HSD17B12, MICB, FBRSL1, CHD4, UBE2D3, YPEL3, IFT172, NOL4, CCND1, PNPLA3, TFAP2B, NRBP1, L3MBTL2, TLE1, SMCO4, APOC1, LRRC24, BHMT, MCCD1, NUP160, FBXO46, RBBP5, COASY, CCND2, TOM1L2, HMGA2, ZC3H4, GLIS3, MSRA, HSPA1A, MFHAS1, ZNF236, STARD10, IGF2, ZNF512, INS-IGF2, HMGA1, CNTD1, YKT6, GATA4, PHF13, SPRED2, RPL22L1, AP3S2, TTK, IDE, CAVIN1, REP15, CPEB3, FGFBP3, GPSM1, KCNK7, ADAMTSL3, MAPKBP1, SPHKAP, APIP, DNLZ, UBE2R2, TRMT61A, ZNRD2, CCDC92, MTMR9, PPP1R16A, CCDC12, TMEM87B, RGS19, FNDC4, LMX1B, HERC1, PTPN23, SGCB, CCHCR1, SCYL1, SENP6, KLLN, UQCR10, PCCB, TCF7L2, HSF1, MTCH2, TUBG2, FAM185A, TSPAN8, CMIP, PIM3, HEY2, SCD5, SAXO1, PTPMT1, PRKRIP1, MACF1, E2F3, SLC38A11, LINGO1, PCGF3, CELF1, CBX1, PPARG, CD101, RAD23A, MON1A, FANCC, NPBWR2, RNF5, MST1R, TH, EP300, AUTS2, LTK, ANKH, CSNK2B, MTRFR, TCF4, SEC16A, IP6K1, SLC2A2, CENPE, ANKDD1B, MAU2, ZBTB26, GALNT3, CDC123, TSBP1, HHEX, CRHR2, ZFP36L2, ZBTB6, JMJD7, JMY, ADCY5, RBL2, COBLL1, CDKN2B, MRPS30, RBMS1, RC3H2, TM6SF2, GIPR, PSMD6, MARK3, RBM6, RETREG3, GIN1, KIF9, UBE2G1, TCF19, PSTPIP1, PROX1, TOMM40, KLHL18, TP53INP1, RPL13, RBM5, SIPA1, CDK2AP1, BTAF1, USP3, ANKRD31, PGM1, HORMAD2, SETD2, HLA-DQA1, DCUN1D4, NRBF2, ERI1, ZZEF1, HPGDS, ACSL1, COPZ2, CEP68, FCHSD2, BLK, SLC9B2, SSR1, LST1, TAOK2, TRAIP, SMARCAD1, HNF1B, IFT52, LRRC14, CDHR4, ZBTB38, NRXN3, CERT1, RCCD1, FAM167A, HNF1A, RPAP1, SREBF1, IGF2BP2, NFE2L1, MTMR3, ZNF251, MRAS, LRRC66, BOP1, KCNJ11, RABGAP1, P2RY1, ONECUT1, KIF11, ATXN7, RPS6KA5, LPAR5, KRTCAP3, WFS1, CISD2, PLEKHH3, BAG6, GNAS, MAP3K11, KDM2B, FNBP4, RPL8, SPATA31H1, NDUFAF6, TIGAR, HLA-DRB5, ANKRD28, FBXL22, NCR3LG1, RABEP2, TRPS1, DNMT3A, ADAM30, BPTF, EVI2A, TCEA2, RALY, GATAD2A, SLC30A8, SCRT1, ANKFY1, JADE2, STRBP, QPCTL, GCK, INTS8, C12orf43, ELP6, HMG20A, GIP, FTO, NAGLU, GCKR, PRRC2A, ANK1, YTHDF2, PSMA3, EHBP1L1, ENTR1, ARL6IP4, C17orf58, ACE, COL27A1, MLX, PLA2G4B, BEND3, RECQL4, PPP4R3A, POU5F1, DTNB, P2RX7, ARID4A, ATP5MC1, AGER, PPM1G, GTF3C2, ARL15, SAMM50, OGFOD2, CTIF, PPT2, NOTCH4, RFT1, NUCB2, SLC35C1, ZNF34, OASL, FAF1, RREB1, INO80E, TLCD3B, AOPEP, PRC1, EIF2B4, PPP4C, ABCC5, PITPNM2, INSR, PDE3B, INS, ASCC2, GCDH, DOC2A, UBE3C, ATP2A3, SLC44A4, RELA, DMGDH, EYA2, SNF8, CAMKV, GPAT4, BMP8A, ALDOA, JAZF1, RFC5, SSPN, SCAP, CRY2, DGKB, APOE, IMP3, ATF6B, VPS33B, WSB2, FOXH1, SLC9B1, TNXB, NOP2, EPO, AGBL2, GMEB1, COMMD4, PURG, PIK3C2A, FRMD8, ST6GAL1, HLA-DRB1, MPHOSPH9, ABCC8, HIVEP2, ATP6V1G2, TYRO3, RNF123, RELN, BCL2L11, TIMP4, MC4R, EIF5A2, IL17REL, ZNF280D, TRAF3, HAUS6, KCNQ1, TM4SF4, ZMIZ1, DENND1A, ATP6V0A1, SOX7, MSL2, CHMP4B, ARPIN-AP3S2, INPP5E, PLEKHA1, MYL7, SLC12A8, AKTIP, ATP2A1, C22orf42, UBAP2, CENPW, NKX6-3, RP1L1, EHMT2, RAB1A, UBE2Z, FAM234A, SYCE2, ZNF10, CALR, PAM, CEBPB, OVOL1, ATG16L2, ARAP1, MPV17, AXIN1, KLHL42, XKR6, RNF6, CDKAL1, BCL2, EP400, WBP1L, DLG2, CTRB2, MBNL1, SPPL3, MRPS35, ITGB6, CDKN2A, TCF12, EML2, NFKBIL1, MACIR, RGS17, SLC22A3, LY6G5B, SNX17, TRHR, POC5, PDHX, PEAK1, PTPN9, TSPAN3

Column: 42003_2024_6333_MOESM3_ESM.xlsx-Supplementary_Data_6-Supplementary_Data_6_Genome-wide_significant_sentinel_genes_for_inflammatory_bowel_disease; 42003_2024_6333_MOESM3_ESM.xlsx-Supplementary_Data_6-Unnamed_10
Genes (50): IL23R, IRF5, BTNL2, TSBP1, HSPA6, P4HA2, C6orf47, TNXB, JAK2, ATF6B, ZNF365, INAVA, TCTA, TRIM31, CARD9, DAG1, HLA-DQA1, IL10, MXRA8, DAP, KIF21B, NELFE, TNFRSF6B, ACHE, CPTP, RORC, SNAPC4, TMCO4, HLA-DRB1, NICN1, NKX2-3, EHMT2, INSL6, APEH, HLA-A, DLD, PUS10, HLA-DRA, HLA-DQB1, INTS11, C1orf141, BASP1, ZFP57, GPX1, OTUD3, FCGR2A, BSN, HLA-G, INSL4, MST1

Column: 42003_2024_6333_MOESM3_ESM.xlsx-Supplementary_Data_7-Supplementary_Data_7_Genome-wide_significant_sentinel_genes_for_diverticular_disease
Genes (50): CWC27, HLA-DRB5, CUTC, RABGAP1L, ENTPD7, P2RY14, CALD1, HROB, BDNF, CRISPLD2, FAM227A, SPINT2, PHGR1, ZBTB4, ARHGAP15, COL6A1, EHMT2, SCAPER, SNX24, COX15, UBTF, LIN7C, SNX2, FBXL13, BMPR1B, AGER, S100A10, ETFA, FAM185A, DNAH1, PPP1R16B, ANO1, HLA-DRB1, TMEM266, CALCB, ATXN7L3, TMUB2, ASB16, PPP1R14A, P2RY12, SLC25A28, GPR158, GPR87, TRPS1, LRRC17, ELN, MED12L, CCN3, TMEM101, SLC35D1

Column: 42003_2024_6333_MOESM3_ESM.xlsx-Supplementary_Data_7-Unnamed_10
Genes (49): HROB, MED12L, EHMT2, AGER, CWC27, CALCB, SNX2, BMPR1B, ASB16, P2RY12, GPR87, P2RY14, BDNF, CALD1, ETFA, SPINT2, ENTPD7, ELN, SLC25A28, ARHGAP15, SCAPER, ANO1, LRRC17, SLC35D1, CRISPLD2, TMEM101, FAM185A, COL6A1, PPP1R14A, LIN7C, FBXL13, COX15, ZBTB4, GPR158, PPP1R16B, HLA-DRB5, ATXN7L3, FAM227A, HLA-DRB1, S100A10, SNX24, DNAH1, TMEM266, RABGAP1L, PHGR1, TMUB2, UBTF, CUTC, TRPS1

Column: 42003_2024_6333_MOESM3_ESM.xlsx-Supplementary_Data_8-Supplementary_Data_8_Genome-wide_significant_sentinel_genes_for_gastroesophageal_reflux_disease
Genes (39): TMEM59L, APOB, SUOX, SGCD, GABBR1, SEMA3F, ZKSCAN4, RERG, PDE4B, VCAN, LAMA2, HLA-C, MAML3, H2BC15, BTN1A1, RBM6, MAB21L1, RAB5B, RABGAP1L, HLA-B, H2BC13, FOXP2, SDK1, H1-6, H3C12, BTN2A1, DCC, RBM5, ERBB3, H1-5, ZNF322, HMGN4, GRM8, TCF4, CRTC1, ABT1, KLHL26, SETBP1, OR2B2

Column: 42003_2024_6333_MOESM3_ESM.xlsx-Supplementary_Data_8-Unnamed_10
Genes (41): MAB21L1, RAB5B, SUOX, ZNF322, BTN1A1, GRM8, DCC, BTN2A1, H2BC15, RBM6, OR2B2, LAMA2, HLA-B, TMEM59L, TCF4, CRTC1, ZKSCAN4, H2BC13, SGCD, H1-5, H1-6, RERG, SETBP1, VCAN, PDE4B, SEMA3F, H3C3, APOB, ERBB3, H3C12, ABT1, HLA-C, SDK1, H4C13, HMGN4, MAML3, RBM5, GABBR1, RABGAP1L, KLHL26, FOXP2

Column: 42003_2024_6333_MOESM3_ESM.xlsx-Supplementary_Data_9-Supplementary_Data_9_Genome-wide_significant_sentinel_genes_for_peptic_ulcer_disease; 42003_2024_6333_MOESM3_ESM.xlsx-Supplementary_Data_9-Unnamed_10
Genes (11): MUC6, PSCA, IZUMO1, RASIP1, C11orf42, SLC22A3, NTN5, LY6K, FUT2, MAMSTR, THEM6

Column: 42003_2024_6333_MOESM3_ESM.xlsx-Supplementary_Data_12-Unnamed_1; 42003_2024_6333_MOESM3_ESM.xlsx-Supplementary_Data_12-Supplementary_Data_12_Genome-wide_significant_sentinel_genes_shared_by_type_2_diabetes_and_inflammatory_bowel_disease
Genes (11): TSBP1, ATF6B, C6orf47, HLA-DQB1, CARD9, HLA-DRB1, HLA-DRA, TNXB, EHMT2, SNAPC4, HLA-DQA1

Column: 42003_2024_6333_MOESM3_ESM.xlsx-Supplementary_Data_13-Supplementary_Data_13_Genome-wide_significant_sentinel_genes_shared_by_type_2_diabetes_and_diverticular_disease; 42003_2024_6333_MOESM3_ESM.xlsx-Supplementary_Data_13-Unnamed_2
Genes (6): TRPS1, AGER, EHMT2, HLA-DRB5, FAM185A, HLA-DRB1

Column: 42003_2024_6333_MOESM3_ESM.xlsx-Supplementary_Data_14-Supplementary_Data_14_Genomewide_significant_sentinel_genes_shared_by_T2D_and_GI_disorders_IBS_GERD_and_PUD
Genes (9): HLA-DQA1, SLC22A3, TCF4, RBM5, RBM6, MPHOSPH9, RNF5, HLA-DQB1, PITPNM2

Column: 42003_2024_6333_MOESM3_ESM.xlsx-Supplementary_Data_14-Unnamed_2
Genes (6): PITPNM2, MPHOSPH9, SLC22A3, RBM6, RBM5, TCF4

Column: 42003_2024_6333_MOESM3_ESM.xlsx-Supplementary_Data_16-Supplementary_Data_16_Genome-wide_significant_sentinel_T2D_genes_shared_by_peptic_ulcer_disease
Genes (48): HNF4A, CISD2, GATA4, PSORS1C2, HSPA1L, XKR6, CHMP4B, GNAS, JMJD7, QPCTL, INPP5E, MAU2, MC4R, EP400, TYRO3, ANKDD1B, CDKAL1, ANKRD28, UBE2D3, CLDN18, KRTCAP2, NAGLU, ARID4A, TCF12, DEFB136, LST1, UBE3C, ATP6V1G2, RELN, GIPR, WFS1, MSRA, RGS19, THADA, LTA, ZBTB38, RP1L1, ARL6IP4, HORMAD2, SCAP, POC5, CDKN2B, ONECUT1, DNMT3A, NPBWR2, HLA-DQA1, ERI1, SLC22A3

Column: 42003_2024_6333_MOESM3_ESM.xlsx-Supplementary_Data_17-Supplementary_Data_17_Genome-wide_significant_sentinel_T2D_genes_shared_by_gastroesophageal_reflux_disease
Genes (175): CCDC92, FBRSL1, JADE2, PEPD, TFAP2B, TNXB, C22orf42, GATAD2A, RSPH6A, LRRC24, HLA-DRA, SLC9B2, LTA, APOC1, NFKBIL1, DCAF7, SLC9B1, RNF123, IFT172, UBE2Z, RALY, C6orf47, BAG6, CISD2, GIPR, NCR3, HLA-DRB1, PBX4, CCDC12, CTIF, MCCD1, GTF3C2, KPNA2, SLC44A4, MAPKBP1, LRRC14, OGFOD2, MANBA, PPT2, TRIM54, GPSM3, ARID4A, JAZF1, SLC4A1AP, PLA2G4B, ASCC2, RC3H2, MICB, KDM2B, FRMD8, ADAM30, MAU2, NRBP1, EHBP1L1, HIVEP2, RBMS1, LTK, DDX39B, MPHOSPH9, TCF12, FNDC4, COBLL1, BPTF, PTH1R, ZNF280D, RGS19, KIFC2, RECQL4, PSMA3, MON1A, POU5F1, CHD4, TSBP1, ABCC5, GIP, ITGB6, GMEB1, ATG16L2, ZNF664, GID4, MTRFR, UBE2D3, CAMKV, UBE2R2, HMGA1, TM6SF2, TRAF3, TOM1L2, GNAS, RBM5, JMJD7, TTLL6, HSD17B12, TCF19, ATP6V1G2, KRTCAP3, SREBF1, IGF2BP1, IP6K1, ZNF513, MACIR, CDK2AP1, UQCR10, PPM1G, TCEA2, AUTS2, CDHR4, AKTIP, NOTCH2, CENPE, TM4SF4, RNF6, FBXO46, DENND1A, CENPW, RBM6, ATF6B, DDAH2, MPV17, ADCY5, MAP3K11, LST1, HLA-DQB1, SUGP1, SCYL1, LPAR5, COL27A1, RILPL2, AGPAT1, LMX1B, PCNX3, GCKR, PELO, AXIN1, TRAIP, DLG2, JMJD7-PLA2G4B, FOXH1, ATP5MC1, SLC22A3, PINX1, EIF2B4, SNF8, C17orf58, SLC38A11, TMEM87B, ZNF512, NOP2, CTNNA2, TOMM40, SPATA31H1, EHMT2, QPCTL, SOX7, ATP2A3, UBAP2, PPP1R16A, HLA-DQA1, MBNL1, HORMAD2, YKT6, PITPNM2, ETS1, CSNK2B, PRRC2A, PSTPIP1, SNX17, EIF2S2, RBL2, TCF4, VPS33B, MST1R, ARL6IP4, RCCD1, LTBP3

Column: 42003_2024_6333_MOESM3_ESM.xlsx-Supplementary_Data_18-Supplementary_Data_18_Genome-wide_significant_sentinel_T2D_genes_shared_by_gastritis-duodenitis
Genes (92): MICB, NBEAL2, MBNL1, EIF2B4, ZNF236, MAU2, QPCTL, SUGP1, MACIR, CCHCR1, RSPH6A, MST1R, RNF5, ELP6, GPSM1, RELN, PTPN23, DDX39B, CTIF, DDAH2, TM6SF2, CDKN2C, PINX1, HEY2, PDHX, TMEM87B, LINGO1, LST1, ABCC5, AGPAT1, CSNK2B, POU5F1, TSBP1, UBE2D3, TRPS1, NOTCH4, FBXO46, AGER, SOX7, HLA-DQB1, FTO, EML2, RECQL4, RBM6, MSH5, TOMM40, CEBPB, SLC44A4, RBM5, TIMP4, SLC9B1, GATA4, SETD2, TOM1L2, SREBF1, APOE, TNXB, RPGRIP1L, BAG6, TCF4, HLA-DRB1, MCCD1, ZNF280D, PPT2, RCN2, HLA-DRB5, SLC22A3, PDHB, PRRT1, TCF19, ATP6V1G2, GPSM3, HMGA2, GATAD2A, JAZF1, PTH1R, TPCN2, GIPR, NRBP1, SCAP, APIP, PRRC2A, NECTIN2, HLA-DQA1, GNAS, LY6G5B, MON1A, KIF9, CHD4, RBMS1, FBRSL1, ZNF251

Column: 42003_2024_6333_MOESM3_ESM.xlsx-Supplementary_Data_19-Supplementary_Data_19_Genome-wide_significant_sentinel_T2D_genes_shared_by_diverticular_disease
Genes (131): TNXB, ZBTB9, WHR1, PSTPIP1, SLCO4C1, CTIF, WBP1L, ADAM30, POU5F1, RABEP2, BMP8A, BHMT, PAM, VPS33B, CDK2AP1, GCKR, MACIR, AGPAT1, ATF6B, ARID4A, NFE2L1, INSR, GIN1, MAP4, EHBP1L1, PDHB, IFT172, RELN, ACE, SNX17, UBE2E2, CCHCR1, PPT2, IGF2, SPRED2, LTBP3, HLA-DQA1, RCN2, HLA-DRB5, MCCD1, ANKRD28, HSPA1A, AGER, EYA2, AGBL2, PLEKHA1, MSH5, HLA-DRA, SIPA1, HNF1A, BAG6, SREBF1, NPBWR2, NRBP1, LTK, INS-IGF2, TSPAN8, LST1, NOTCH2, RNF5, ZNRD2, KREMEN1, CSNK2B, POLK, LTA, TCEA2, MTRFR, TRIM63, FAM185A, CERT1, MPHOSPH9, GTF3C2, NFKBIL1, RAB11FIP4, PTH1R, SLC44A4, LY6G5B, EVI2A, FBXO46, C12orf43, COPZ2, TCF4, TRPS1, OASL, DDX39B, CTRB2, MICB, DDAH2, CENPE, BCAR1, CENPW, GPSM3, CMIP, KRTCAP3, TPCN2, CDC123, WWP2, ZFP36L2, PRRC2A, TCF7L2, RILPL2, LY6G5C, PSORS1C2, TCF19, CBX1, RFT1, MRAS, ABCC8, PPIP5K2, SLC38A11, DNMT3A, NOTCH4, HLA-DRB1, FNBP4, PPM1G, SPPL3, MPV17, ORAI2, PSMA3, TSBP1, DENND1A, ETS1, AOPEP, EHMT2, HLA-DQB1, PRRT1, FNDC4, NUP160, TIMP4, P2RX7, ZNF512

Column: 42003_2024_6333_MOESM3_ESM.xlsx-Supplementary_Data_20-Supplementary_Data_20_Genome-wide_significant_sentinel_T2D_genes_shared_by_irritable_bowel_syndrome
Genes (90): OASL, EIF2B4, CHD4, DDX39B, PRRC2A, NOP2, HLA-DQA1, FBRSL1, AP3S2, ADAM30, ZBTB38, MICB, NOTCH2, HLA-DQB1, RGS19, TP53, HIVEP2, OGFOD2, ARPIN, MAFF, XKR6, ZFTRAF1, CTIF, TRPS1, UBAP2, RC3H2, MSL2, EP300, BLK, MCCD1, ZBTB6, RILPL2, RABGAP1, EIF2S2, DEFB136, IL17REL, PPT2, MPHOSPH9, HORMAD2, ARL6IP4, TNXB, GLP2R, SLC44A4, QPCTL, GPSM3, NOTCH4, AGPAT1, MACIR, GTF3C2, FBXO46, MFHAS1, HLA-DRB1, LY6G5B, ZBTB26, ATF6B, OVOL1, UQCR10, RELN, STRBP, UBE2R2, RBMS1, DENND1A, CDK2AP1, SLC12A8, PRRT1, ARPIN-AP3S2, HEY2, ASCC2, HLA-DRB5, MSRA, SENP6, PITPNM2, LST1, L3MBTL2, LPAR5, MTMR3, SLC30A8, MTRFR, RSPH6A, BAG6, C6orf47, PCCB, ABCB9, PSORS1C2, CHADL, NOL4, ATP6V1G2, DDAH2, CHMP4B, GATA4

Column: 42003_2024_6333_MOESM3_ESM.xlsx-Supplementary_Data_21-Supplementary_Data_21_Genome-wide_significant_sentinel_T2D_genes_shared_by_inflammatory_bowel_disease
Genes (92): SNAPC4, HLA-DQB1, GPSM1, PINX1, MST1R, PEPD, LST1, LY6G5B, COMMD4, UBE3C, SPRED2, RETREG3, CAMKV, RPS6KA5, PTH1R, INTS8, PEAK1, HLA-DRB5, CD19, PSORS1C2, COL27A1, PRRT1, SSR1, GIGYF1, NDUFAF6, RABEP2, THADA, PPT2, RBM6, C6orf47, PRRC2A, AGER, MARK3, PLEKHH3, SLC4A1AP, COASY, HORMAD2, RNF5, TNXB, ENTR1, TSPAN3, EPO, ATP6V0A1, IP6K1, RFC5, BAG6, INO80E, SPNS1, ZFP36L2, BECN1, EIF2S2, HLA-DRA, RBM5, BCL2, ITGB6, CARD9, HLA-DQA1, PSTPIP1, RCCD1, TSPAN8, MCCD1, HLA-DRB1, TCF19, RAD23A, CMIP, MICB, TRAIP, GPSM3, ATF6B, TUBG2, TSBP1, RBMS1, DDX39B, ATP6V1G2, ATP2A1, FBRSL1, INPP5E, POU5F1, NFKBIL1, HSD17B1, DNLZ, AGPAT1, EHMT2, SLC44A4, LTA, NOTCH4, CDHR4, CCHCR1, MON1A, NCR3, JAZF1, RNF123

Column: 42003_2024_6333_MOESM3_ESM.xlsx-Supplementary_Data_23-Supplementary_Data_23_Genome-wide_significant_sentinel_GERD_genes_shared_by_T2D
Genes (16): DCC, FOXP2, SGCD, H1-6, HLA-B, TCF4, HLA-C, SETBP1, RBM6, ZNF322, RBM5, RABGAP1L, PDE4B, MAML3, CRTC1, SEMA3F

Column: 42003_2024_6333_MOESM3_ESM.xlsx-Supplementary_Data_25-Supplementary_Data_25_Genome-wide_significant_sentinel_diverticular_disease_genes_shared_by_T2D
Genes (26): TMEM266, BDNF, COX15, TRPS1, TMUB2, PHGR1, HLA-DRB5, HLA-DRB1, ARHGAP15, FBXL13, LIN7C, HROB, CWC27, LRRC17, BMPR1B, EHMT2, FAM185A, GPR87, SLC35D1, ELN, ETFA, SCAPER, ANO1, AGER, DNAH1, ASB16

Column: 42003_2024_6333_MOESM3_ESM.xlsx-Supplementary_Data_27-Supplementary_Data_27_Genome-wide_significant_sentinel_inflammatory_bowel_disease_genes_shared_by_T2D
Genes (27): HLA-DRB1, HLA-DQA1, EHMT2, HLA-DRA, TNFRSF6B, JAK2, BTNL2, HSPA6, TNXB, ZNF365, CARD9, SNAPC4, TMCO4, HLA-DQB1, NICN1, KIF21B, INSL6, C6orf47, ACHE, ATF6B, IRF5, TSBP1, DAG1, MST1, DLD, TCTA, INSL4

Column: 42003_2024_6333_MOESM3_ESM.xlsx-Supplementary_Data_28-Unnamed_1
Genes (19): FBXL20, LGR4, HLA-C, RPGRIP1L, PAPPA, ZNF655, SCUBE1, NUCKS1, RGS19, PSORS1C1, MED1, ATP5MC1, CLDN18, RAB29, INPP5E, KCNK5, HSPA1L, ITGA1, CDK12

Column: 42003_2024_6333_MOESM3_ESM.xlsx-Supplementary_Data_29-Supplementary_Data_29_Genes_reaching_genome-wide_significance_in_the_FCP_analysis_for_T2D_and_GERD
Genes (134): KIFC2, RNF123, ZGPAT, SH2B3, TRAIP, DIRAS1, RSPH6A, LPAR5, GPSM3, IRAK1BP1, KMT5A, FRAT1, GLP2R, ATPAF2, LRRC14, SPATA31H1, SNRNP25, RCN2, C6orf47, RBL2, UBA7, DNAH10, HOXC4, PDGFC, ASCC2, IGF2BP3, HOXC6, MSH5, ATP5MC1, FCHO2, HFE, SPATA20, GMPPB, HTR3D, FXYD2, DNAJC5G, IGF2BP1, WHR1, CDHR4, GIP, ATXN2, CAMKK2, FOXH1, ANKRD42, SLC4A1AP, LGR4, ROBO2, LRRC24, STAG1, RILPL2, DMWD, H4C3, TCF12, CABP1, UBE2Z, SNAPC5, PSORS1C1, H2AC6, MUCL3, LUC7L, BLTP3A, MST1, RECQL4, NECTIN2, DRG2, MST1R, MACIR, SNRPC, SPG7, CPA6, MYO15A, APOC1, SLC9A3, SNF8, SYMPK, AKTIP, IPO9, FOXA3, HCN1, LAMB2, RMC1, TPPP, ILRUN, KDM2B, IP6K1, DCAF5, SLC60A2, ARPP21, ADGRB2, ARHGDIG, DRC3, PXK, HCN4, FST, OR5B17, LIN28A, PANX2, SLC9B2, ACTR10, RHBDF1, TACO1, AIF1, VPS13C, RTEL1, H2BC4, MAP3K3, OR5B3, TRIM54, HOXC5, SIDT1, BTNL2, MUC22, VPS33B, NHSL3, B3GALNT2, HIVEP2, SHISA4, AMIGO3, PDHB, CWH43, C8orf82, SNX10, SFTA2, EVA1B, CPNE4, PPP3CA, PRSS3, S100PBP, ABCB9, NPC1, TSKU, TNPO1, CENPE, NEGR1

Column: 42003_2024_6333_MOESM3_ESM.xlsx-Supplementary_Data_30-Supplementary_Data_30_Genes_reaching_genome-wide_significance_in_the_FCP_analysis_for_T2D_and_gastritis-duodenitis
Genes (29): DRC3, MSH5, PBX2, SCAP, CAMKK2, SGIP1, FBRSL1, ERO1B, EML2, CTIF, HLA-DRB5, LY6G5B, GPSM3, DCAF7, RNF5, TCF12, STK40, HCN4, HCN1, FOXA3, DMWD, EGFL8, SLC39A10, THRAP3, GID4, GATAD2A, MNMIP1, MAP3K3, RSPH6A

Column: 42003_2024_6333_MOESM3_ESM.xlsx-Supplementary_Data_31-Supplementary_Data_31_Genes_reaching_genome-wide_significance_in_the_FCP_analysis_for_T2D_and_diverticular_disease
Genes (99): TSKU, PMPCB, GPSM3, HCN4, BOC, ABCC8, LY6G5B, HLA-C, ITGB3, CDHR4, RTEL1, BHMT2, POLR2A, SLCO6A1, MUC22, HDAC5, MRGPRF, NAV1, KIAA0408, TRIM54, FIBP, NBEAL1, ZNF512, EVI2B, NEU1, CRIP3, HSPA1L, KIFC1, PHF1, MTCL3, EVI2A, MIER1, CFDP1, SPATA31H1, CMIP, RILPL2, GID4, TMEM170A, C2, ERN1, HOXB3, BTBD16, SMAD3, TRIM63, MYO15A, MRPL33, HOXB5, DRC3, TNFSF12-TNFSF13, SENP3, ARFRP1, SNX11, TNFRSF6B, RNF5, DNAJC2, PXK, CYP21A2, RBM20, ACTR10, ATPAF2, NF1, ILRUN, TCF12, DNAJC5G, CTIF, IGF2, LRWD1, AOPEP, MPV17, HLA-B, SKAP1, SLC2A4RG, RGS19, ALKBH4, HOXB6, AFAP1, RCN2, ARMH4, LY6G6F-LY6G6D, PYY, NALF1, PSORS1C1, CDK12, ZNF318, LGR4, SIDT1, HSPA1A, TNRC6B, TNFSF12, ZGPAT, KCNK16, KLHL21, POLR2J, P2RX7, FBXL20, WWP2, SYNGAP1, ORAI2, SLC26A5

Column: 42003_2024_6333_MOESM3_ESM.xlsx-Supplementary_Data_32-Supplementary_Data_32_Genes_reaching_genome-wide_significance_in_the_FCP_analysis_for_T2D_and_irritable_bowel_syndrome
Genes (41): ZFTRAF1, PRSS3, PDHB, RTN4, RCN2, PSORS1C1, EFCAB13, PLA2G6, LPAR5, CSNK2B, FIBP, MACIR, UNC5C, SLC30A8, GPSM3, KAT5, TACO1, CWC27, HLA-B, RANGAP1, ASCC2, SKIC2, SLIT2, ZNF655, LY6G5C, IL20RB, PPP2R3A, ATP1B2, PXK, C2, WHR1, ABCB9, AIF1, KMT5A, STAG1, NCAM1, ITGB3, RSPH6A, HBQ1, PDIA2, TSKU

Column: 42003_2024_6333_MOESM3_ESM.xlsx-Supplementary_Data_33-Supplementary_Data_33_Genes_reaching_genome-wide_significance_in_the_FCP_analysis_for_T2D_and_inflammatory_bowel_disease
Genes (56): RNF5, CCND3, ATXN2L, S1PR5, LIF, CDHR4, AMZ1, GPANK1, SKIC2, EPO, TAP2, PBX2, RCN2, SCAPER, GPSM3, PSORS1C1, SLC12A9, SLC2A4RG, CUL1, CCDC34, ZGPAT, POP7, STMN3, EMSY, RTP3, AIF1, MSH5, SGIP1, GNB2, WHR1, HLA-B, NFATC2IP, RNF123, KDM4B, ARFRP1, HCN3, TOX, LIME1, GPR137B, CSNK2B, RTEL1, IP6K1, TFEB, TRIP6, CLIC1, HLA-DOB, SEC16A, PKHD1, LAMB1, LAT, RHOA, TRAIP, PMPCA, UBA7, SPDEF, SH2B1

Column: 42003_2024_6333_MOESM3_ESM.xlsx-Supplementary_Data_40-Supplementary_Data_40_Genes_overlapping_T2Dbmiadj_and_GERD_at_Pgene_0_05
Genes (862): CD3D, RCN1, ELAVL1, FAM184A, HOXB6, C2orf68, SGK3, PDCD6, CDHR4, SLC22A3, IGF2BP1, CCDC34, ARIH2, GPSM3, PPM1G, RTEL1, HMGA1, ROMO1, CPA6, RBM12, UQCR10, NNT, DGKD, ANKHD1, ZBTB7B, ESR1, MCCD1, H1-1, FOS, PELO, GMEB1, CHRNA4, FIBP, CEP57, TNNI3K, RAB38, DDX39B, NMT1, RABAC1, MUC21, MGA, CEP72, TCERG1L, SLC9A3, SLC71A2, CLIC1, RSPH6A, GNAS, ORC4, CLEC4C, TTLL6, HOXC5, MAPKBP1, ZNF784, FLII, ADSS1, MEST, SEMA3G, HLA-DQA1, EVA1B, TOMM40, MESP2, PPP1R16A, ACAD10, PLA2G4B, ATF6B, ATP5MG, CERS5, C3orf18, TCIM, AP2M1, GTF3C2, ALDH2, OR10Q1, C2CD4A, PPT2, FAM178B, ZNF790, SYTL2, FRMD8, IHO1, KCNN3, IRF1, DPEP1, CERKL, SMIM15, PRRC2A, EML5, TAX1BP1, PCDH17, FAM222A, MFRP, SLC16A5, ZNF865, ESRRA, LRRC24, PPP1R18, COPG2, DRG2, ABCC5, MAU2, SFT2D3, BCL2L13, QPCTL, TIGIT, CYP51A1, FRAT1, MYBL1, DCAF12, RAB11FIP3, GJC1, TUBB6, UBE2E1, SNORC, ZNF169, FAF1, SLC4A1AP, COL17A1, LEPR, SH2B3, OSBPL8, KIF6, TMBIM6, CALCR, UBE2D3, UNC79, THBS3, OSGIN1, DIRAS1, EFEMP2, DMWD, RALY, MPG, TRIM46, CEP170B, FPGT, MST1R, DAPK2, ADCY3, AGPAT1, OR5B3, KRTAP12-2, CCDC92, MAT2A, MARCHF7, CHD3, ETS1, FBXO46, HAPLN4, LUC7L, ZNF101, PARP8, SOX30, HAL, ADAM30, IQCJ, RRP36, ZNF566, CAND1, MICB, ADGRB2, KRTAP12-3, MIA2, MLF1, MAP1LC3A, PCNT, KIFC2, DCST1, RBM5, ZNF280D, ZNF512, NHSL3, KDM6B, OMG, CXADR, CELF2, GPR149, DNAI1, CHD4, PPP3CA, RNF34, RPH3A, C2, DCAF15, CLU, LTBP3, MXD1, UBAP2, H1-7, DHX57, KDELR2, DAG1, TCTA, APOM, EMC1, ZSCAN25, MICALL2, AIF1, HCN1, LIN28A, PLEKHJ1, ACVR2A, HIVEP3, SLC25A20, RAPGEFL1, HLA-B, KCNK17, ZNF239, TM4SF4, BCL9, GCK, NGFR, UBE2R2, TOX, CACNG4, BCL11A, INVS, USP49, ADCY5, UBE2Z, AUH, WHRN, CKMT1A, ELOVL3, UNK, BICRAL, RILPL2, COPS5, IL6R, EIF3M, CYB561D2, GBF1, RASL10A, VAMP2, SIDT1, CDKN1A, MCRS1, NEU1, ACSF3, SLC9B1, RHBDF1, FGF10, ARFRP1, SLC4A9, RDH14, TMEM168, INSYN1, SPATA20, MACIR, MLF2, HOXC6, COL27A1, TMEM253, NUTM2F, SLC2A4RG, PITPNM2, BAZ2B, LTA, RNF6, NPLOC4, SCN2A, ABCF3, NT5C, CCL22, SUMO2, TFAP2B, NCOA6, NAA38, ZNF513, DPF2, SLC25A31, PCDHA8, SMAD3, IFT172, ST6GALNAC5, SLC30A3, RAB44, NUMB, COBLL1, MUCL3, GFM1, PSTPIP1, CRYBG2, OGN, BTNL2, LRRD1, RBMS1, DLG2, CFAP221, ILRUN, HOXB3, PRRG4, CISD2, CLEC3B, TCF12, DCAF8, ARID2, TRPV4, VPS33B, CYP2W1, CSPP1, SUGP1, FOXP1, PHGR1, PLEKHA7, MAPKAPK5, SCAF11, CDKAL1, PPP1R42, HLA-DQB1, BBIP1, UBA7, TMEM176A, ANO10, TSLIG2, ADGRG6, NOTCH2, TNXB, MBNL1, ATXN2, LY75, PIK3R2, MTMR2, C1QTNF9B, BYSL, TNFRSF6B, AMIGO3, DNPH1, LTK, UBE4A, BAG6, TRMT1, ANKS1A, MYL3, CAMKK2, NRBP1, MPHOSPH9, KRTCAP3, H3-3B, LMAN2, SLC35D4, WNT8A, SNRNP27, GIPR, ANKHD1-EIF4EBP3, YKT6, LAMB1, THBS1, ATP5MC1, ASCC2, SKIC2, PCLO, POLR3B, MED13, C5orf52, FPGT-TNNI3K, ACTR10, CENPW, TRIM54, TIMM44, TSPEAR, CSNK2B, MNMIP1, SPATA31H1, CPNE8, C6orf47, CIMIP7, NOP2, TMEM107, GPD2, LGR4, SDHA, GNAI2, PINX1, TGFBRAP1, TCF19, DDAH2, CIMAP1C, BEND7, EXOSC7, RPL3L, PHETA1, HIVEP2, HLA-DRB5, FST, GPT, CDC42EP2, LACTB2, RNF123, IGF1, PTH1R, MAP3K11, TSC22D2, KDM2B, ABI3BP, HLA-DRA, MAF, H2BC4, GLIS3, CRK, KDM4A, ICA1L, LMF1, DUSP7, POC1A, RAB3IL1, SPG7, CTNNA2, DEFB119, UBN1, FIP1L1, TRIM50, CPSF4, PAFAH1B2, HORMAD2, H4C3, FAM117B, C1QTNF5, CENPE, PLEKHF1, SCUBE1, HEMK1, LAMB2, ITGB6, IGSF6, DDR1, SLC44A4, KCNJ12, HOXC4, SETBP1, RHOA, DEFB123, CTIF, GLP2R, PACSIN1, TXNDC5, APEX1, FCHO2, C22orf42, RBPMS, WASHC3, DNAJC27, MBD5, POM121, FOXI1, CCDC97, INTS2, CCDC73, COXFA4L3, CDC14B, ZBTB46, SLC39A12, MED27, PTPN11, CDSN, DLK1, HIPK1, RPL27A, SLC9B2, KHDRBS1, MUC22, SLIT2, RGS19, ZNF664, HACD4, PCNX3, ATAT1, ALKBH5, PIGU, C8orf82, KRTCAP2, TP53INP2, MYO1C, PXK, PRPF40B, MAST4, IRF2BP1, PRKAR2A, SRA1, GGCX, PSMA2, BACE2, TAGLN, SFTA2, TOM1, SNRPC, EFS, ZGPAT, EHBP1L1, ARHGEF26, ABCB9, CRIP3, NICN1, TSPOAP1, OR5B17, ARID4A, TRAIP, ATPAF2, FNDC4, VAMP5, EFR3B, SNRNP25, NCR3, GIP, NFKBIL1, POLR3K, NDUFA13, FBXW7, SNX17, EXOC4, ATOH8, TM6SF2, FTCD, DNAH10, PPP1R1B, MYO15A, SNX10, ROBO2, ZNF641, TSSK6, SLMAP, ATP5MF-PTCD1, ZSWIM6, TNPO1, SFTPB, SLC4A10, KRTAP5-3, ARHGDIG, CYB5D1, FBLN7, ABCB5, KMT5A, ARMH4, NECTIN2, CTNNA3, DHDDS, TMEM115, NFATC1, ATP2A3, CDH13, WHR1, APOC1, CAMTA1, MGST1, MXD3, ZC3H11D, ZMIZ2, NF1, MANBA, ABHD6, AKAP9, PDHB, FBRSL1, LPXN, SLC60A2, CPED1, PCBP3, CLIP1, CPS1, TSKU, NCOA1, WSCD2, BUD23, MORN2, PSMA3, GID4, ATP6V1G2, HAUS8, LRMDA, WNT8B, HECTD4, MRPL54, B3GALNT2, FOXH1, TMCC1, ZCCHC8, LIME1, BTG3, HLA-C, EIF2B4, POMC, DYNLRB1, PDGFC, EHMT2, CCDC90B, WT1, WDR33, MTRFR, DAB1, MAD1L1, FGF6, GMPPB, BMAL1, COLEC10, CDH12, LLGL1, SEC22A, COX14, VPS13C, RNF26, IP6K1, SEMA3F, TACO1, H1-6, SERPINI1, CPNE1, LRRC14, HIF1AN, HFE, RORA, CHEK2, FXYD2, MOB2, IFFO1, CENPO, ZDHHC11B, FOSL1, ISL1, AUTS2, JPT1, SCAPER, LXN, SH3PXD2B, H1-2, HAAO, ITCH, PTCD1, C1GALT1, CCDC12, MSH5, ZNF789, PKHD1, MAML3, PLIN2, TOMM6, SPDEF, MYPOP, EMID1, EXD2, PLOD1, HCAR2, GATAD2A, KCNK16, JADE2, CORO6, RIOK3, HYAL1, UNC119B, YJEFN3, FOXA3, TCEA2, KCNH3, PANX2, RECQL4, TSBP1, CYP4F2, GAS2L1, PGC, DMPK, TSHZ3, B3GLCT, POU5F1, MED24, ATP4A, OR2Z1, PRSS3, STK39, TMEM9B, SIX5, GPN1, TMEM132B, CABP1, ELFN1, RAB30, HSD17B12, WNT9B, GTF2H4, ADRA2A, TNIK, LY75-CD302, SLC38A11, SREBF1, SNRK, CRTC3, VCPIP1, DNAJC5G, CYB561A3, R3HDM4, CYP3A5, ING4, LAMC1, SCAND1, DAGLB, CAPS, TBC1D22B, TMEM176B, RC3H2, AFG2B, ICAM3, CTSZ, SOX7, GMDS, NAA25, ZFP91, BDH2, RANGAP1, GMIP, RUNX3, C20orf173, HLA-DRB1, AP1G1, DCST2, TGFB2, IGF1R, PPIL2, RBL2, RCBTB1, MST1, RMC1, KMT2A, VAMP8, TSEN34, MALSU1, ZZEF1, ZNF581, DRC3, IGF2BP3, ZNF20, NPC1, HTR3D, TMEM163, QRICH1, CSMD1, H4C8, AKTIP, MCM3AP, KPNA2, ASCL3, SPATC1, TCF4, MAML2, TMEM266, RCCD1, JMJD7, MDM4, TUBGCP6, CWF19L2, ZDHHC11, PBX4, TMEM87B, THSD4, TNRC6B, TMEM116, SIRT4, SCYL1, TRAFD1, LPAR5, HLA-DOB, DCAF7, ATP5MF, NDUFB8, ATG16L2, ZBED8L, TOM1L2, SNF8, CUX2, ARFGEF1, FAM186B, ATXN7L1, MFSD1, CCDC63, SHOC2, MPV17, POTEI, LMO3, ACTG1, SYMPK, SGIP1, MCM9, SNX32, SDCCAG8, CDK8, MCMDC2, JMJD7-PLA2G4B, P4HTM, GGPS1, GATM, NGEF, PLEKHA1, EIF2S2, RSF1, SP9, OGFOD2, STAU2, RARRES1, MTX3, OR5B2, YBEY, RPS6KA1, USP39, ZNF850, TPPP, CAMKV, ZNF580, RCN2, PDCD4, PEPD, ZNF382, VARS2, VARS1, HOXB5, IARS1, FMNL3, LSS, NFIX, TGFB1, CDK2AP1, CD83, GPANK1, SLC6A15, ETV4, C17orf58, BLTP3A, AXIN1, ARL6IP4, H2AC6, GHRH, DCAF5, SIDT2, GCKR, TSHZ2, UBAP1, PSORS1C1, HSPB7, FAM209A, TMEM106B, FZD2, TEAD3, CCDC181, LST1, SPAG4, SEC31B, RBM6, SLC12A2, BPTF, HCN4, NCOA3, LYL1, JAZF1, SBNO1, TMEM217, NFS1, BRAP, CACNA1G, RPP14, DNAJC30, CWH43, HCAR1, TMEM150A, TTC8, PHLPP2, DALRD3
